Paper: PMC13617983
Source: Rummagene, which extracts columns of genes from supplementary tables. Genes are given as human symbols even where the study used another organism, and not in the table's order.

Column: biolopen-15-062801-TableS2.xlsx-Table_S2_Prot_hPGCLC_iPSC-Genes; biolopen-15-062801-TableS4.xlsx-Table_S4_Prot_hPGCLC_non-hPGCL-Genes; biolopen-15-062801-TableS6.xlsx-Table_S6_Prot_iPSC_non-hPGCLC-Genes
Genes (2324): AAAS, AAGAB, AAMP, AARS1, AASDHPPT, AASS, AATF, ABCC1, ABCE1, ABCF1, ABCF2, ABHD10, ACAA1, ACAA2, ACACA, ACADM, ACADVL, ACAT1, ACAT2, ACBD3, ACIN1, ACLY, ACO1, ACO2, ACOT13, ACOT7, ACP1, ACSL3, ACSL4, ACTA1, ACTBL2, ACTL6A, ACTN1, ACTN4, ACTR1A, ACTR1B, ACTR2, ACTR3, ACY1, ADAM10, ADAR, ADD1, ADD3, ADH5, ADI1, ADISSP, ADNP, ADPRS, ADRM1, ADSL, ADSS2, AFDN, AFG3L2, AGFG1, AGK, AGL, AGO2, AGPAT5, AGPS, AHCTF1, AHCY, AHCYL1, AHNAK, AHSA1, AIF1L, AIFM1, AIMP1, AIMP2, AIP, AK2, AK4, AKAP1, AKAP12, AKR1A1, AKR1B1, AKR7A2, ALB, ALCAM, ALDH16A1, ALDH18A1, ALDH1B1, ALDH2, ALDH3A2, ALDH4A1, ALDH7A1, ALDH9A1, ALDOA, ALDOC, ALKBH5, ALPL, ALYREF, ANAPC1, ANAPC7, ANKRD17, ANP32A, ANP32E, ANXA11, ANXA2, ANXA3, ANXA5, ANXA6, ANXA7, AP1B1, AP1G1, AP1M1, AP2A1, AP2A2, AP2B1, AP2M1, AP2S1, AP3B1, AP3D1, AP3M1, APEH, APEX1, API5, APIP, APMAP, APOBEC3C, APOE, APP, APRT, AQR, ARAP1, ARCN1, ARF4, ARF5, ARF6, ARFIP1, ARHGAP1, ARHGAP17, ARHGDIA, ARHGEF2, ARID1A, ARID3A, ARID3B, ARL1, ARL2, ARL3, ARL6IP1, ARL6IP5, ARL6IP6, ARL8A, ARMC1, ARMC8, ARPC1A, ARPC1B, ARPC2, ARPC3, ARPC4, ARPC5, ARPC5L, ASAH1, ASF1A, ASH2L, ASNS, ASPH, ASS1, ATAD3A, ATG3, ATIC, ATL2, ATL3, ATP13A1, ATP1A1, ATP1B1, ATP1B3, ATP2A2, ATP2B1, ATP2C1, ATP5F1A, ATP5F1B, ATP5F1C, ATP5F1D, ATP5ME, ATP5MF, ATP5MG, ATP5MK, ATP5PB, ATP5PD, ATP5PO, ATP6AP1, ATP6AP2, ATP6V0D1, ATP6V1A, ATP6V1B2, ATP6V1C1, ATP6V1E1, ATP6V1G1, ATP6V1H, ATXN10, ATXN2L, BABAM1, BABAM2, BAG2, BAG6, BANF1, BASP1, BAX, BAZ1B, BCAM, BCAP31, BCAS2, BCAT1, BCCIP, BCL7C, BCLAF1, BDH2, BET1, BIRC6, BLMH, BLVRA, BLVRB, BMS1, BOP1, BPNT2, BPTF, BRD3, BRD4, BRIX1, BROX, BSG, BTF3, BTF3L4, BUB3, BUD31, BYSL, BZW1, BZW2, C12orf57, C1QBP, CACYBP, CAD, CADM1, CALD1, CALR, CALU, CAMK2D, CAND1, CANX, CAP1, CAPG, CAPN1, CAPN2, CAPNS1, CAPRIN1, CAPZA1, CAPZA2, CAPZB, CARD6, CARHSP1, CARM1, CARS1, CASP3, CBL, CBR1, CBS, CBX1, CBX3, CBX5, CCAR1, CCAR2, CCDC124, CCDC47, CCDC6, CCT2, CCT3, CCT4, CCT5, CCT6A, CCT6B, CCT7, CCT8, CD276, CD2AP, CD2BP2, CD63, CDC123, CDC34, CDC37, CDC42, CDC5L, CDC73, CDCA8, CDIPT, CDK1, CDK11B, CDK6, CDV3, CEBPZ, CELF1, CENPV, CEP170, CERT1, CFDP1, CFL1, CHCHD3, CHD4, CHD7, CHERP, CHID1, CHMP4B, CHORDC1, CHP1, CHTOP, CIAO1, CIAPIN1, CIP2A, CIRBP, CISD2, CKAP4, CKAP5, CKB, CLASP1, CLASP2, CLIC1, CLIC4, CLINT1, CLNS1A, CLPP, CLPTM1L, CLPX, CLTA, CLTC, CLUH, CMPK1, CNBP, CNDP2, CNN2, CNN3, CNOT1, CNOT10, CNOT12, CNOT3, CNOT9, CNP, CNPY2, COASY, COIL, COL6A1, COL6A2, COLGALT1, COMMD6, COMT, COPA, COPB1, COPB2, COPE, COPG1, COPG2, COPS2, COPS3, COPS4, COPS5, COPS6, COPS7B, COPS8, COPZ1, CORO1B, CORO1C, COTL1, COX4I1, COX5A, COX5B, COX7A2, COXFA4, CPD, CPNE1, CPNE3, CPOX, CPSF1, CPSF2, CPSF3, CPSF4, CPSF6, CPSF7, CPT2, CPVL, CRABP1, CRABP2, CREB1, CRK, CRKL, CRMP1, CRTAP, CS, CSDE1, CSE1L, CSK, CSNK1A1, CSNK1E, CSNK2A1, CSNK2A2, CSNK2B, CSRP2, CSTB, CSTF1, CSTF2, CSTF3, CTBP2, CTDP1, CTH, CTNNA1, CTNNA2, CTNNB1, CTNNBL1, CTNND1, CTPS1, CTPS2, CTR9, CTSA, CTSB, CTSC, CTSD, CTSL, CTSV, CTTN, CUL1, CUL2, CUL3, CUL4A, CUL5, CUTA, CWC27, CWF19L1, CXADR, CYB5A, CYB5B, CYB5R3, CYC1, CYCS, CYFIP1, CYP2S1, CYP51A1, CYRIB, CZIB, DAD1, DAG1, DAP3, DARS1, DARS2, DAZAP1, DBI, DBN1, DBNL, DCTN1, DCTN2, DCTN4, DCUN1D5, DCXR, DDAH2, DDB1, DDI2, DDOST, DDT, DDX1, DDX17, DDX18, DDX19B, DDX20, DDX21, DDX23, DDX24, DDX27, DDX39A, DDX39B, DDX3X, DDX41, DDX42, DDX46, DDX47, DDX5, DDX50, DDX52, DDX56, DDX6, DECR1, DEGS1, DEK, DENR, DERA, DERL1, DFFA, DHCR24, DHCR7, DHFR, DHRS7, DHX15, DHX16, DHX29, DHX30, DHX36, DHX9, DIABLO, DIAPH1, DIS3, DKC1, DLAT, DLD, DLGAP5, DLST, DNAJA1, DNAJA2, DNAJA3, DNAJB1, DNAJB11, DNAJC10, DNAJC11, DNAJC13, DNAJC19, DNAJC3, DNAJC7, DNAJC9, DNM1L, DNM2, DNMT1, DNMT3A, DNMT3B, DNTTIP2, DOCK7, DPH5, DPM1, DPP3, DPP9, DPYSL2, DPYSL3, DR1, DRG1, DSCC1, DSG2, DSP, DSTN, DTYMK, DUSP19, DUT, DYNC1H1, DYNC1I2, DYNC1LI1, DYNLL1, DYNLRB1, DYNLT1, EBNA1BP2, ECE1, ECH1, ECHDC1, ECHS1, ECI1, ECI2, ECPAS, EDC4, EDF1, EEF1A1, EEF1B2, EEF1D, EEF1E1, EEF1G, EEF2, EFTUD2, EHD1, EHD4, EIF2A, EIF2AK2, EIF2B1, EIF2B3, EIF2B5, EIF2S1, EIF2S2, EIF2S3, EIF3A, EIF3B, EIF3D, EIF3E, EIF3F, EIF3G, EIF3H, EIF3I, EIF3J, EIF3K, EIF3L, EIF3M, EIF4A1, EIF4A3, EIF4B, EIF4E, EIF4EBP1, EIF4G1, EIF4G2, EIF4H, EIF5, EIF5A, EIF5B, EIF6, EIPR1, ELAC2, ELAVL1, ELMOD2, ELOC, ELP1, EMC1, EMC2, EMC3, EMC4, EMD, EMG1, EML4, ENAH, ENO1, ENO2, ENOPH1, ENSA, ENY2, EPB41, EPB41L2, EPHX1, EPN1, EPRS1, ERBIN, ERG28, ERH, ERLIN1, ERLIN2, ERO1A, ERP29, ERP44, ESD, ESYT1, ESYT2, ETF1, ETFA, ETFB, EWSR1, EXOC4, EXOC7, EXOSC1, EXOSC10, EXOSC2, EXOSC4, EXOSC5, EXOSC6, EXOSC8, EXOSC9, EZR, F11R, FABP5, FADS2, FAF1, FAF2, FAHD1, FAHD2A, FAM3C, FAM50A, FANCI, FAR1, FARSA, FARSB, FASN, FASTKD4, FAU, FBL, FBXO2, FBXO22, FDFT1, FDPS, FDXR, FEN1, FERMT2, FH, FHL3, FIP1L1, FIS1, FKBP10, FKBP2, FKBP3, FKBP4, FKBP5, FKBP8, FLAD1, FLII, FLNA, FLNB, FLNC, FLOT1, FLOT2, FMNL2, FN1, FNBP1L, FNTA, FRG1, FSCN1, FSD1, FTO, FTSJ3, FUBP1, FUBP3, FUS, FXR1, FXR2, G3BP1, G3BP2, G6PD, GAA, GABPA, GADD45GIP1, GALK1, GALNT1, GALNT2, GALNT7, GAN, GANAB, GAPDH, GAPVD1, GARS1, GART, GATAD2A, GBE1, GBF1, GCDH, GCHFR, GCN1, GCSH, GDI1, GDI2, GEMIN4, GEMIN5, GET3, GET4, GFM1, GFPT1, GFPT2, GFUS, GGCT, GGH, GHITM, GIGYF2, GLA, GLB1, GLDC, GLG1, GLMN, GLO1, GLOD4, GLRX3, GLRX5, GLS, GLUD1, GLYR1, GMFB, GMPPA, GMPPB, GMPR2, GMPS, GNA11, GNAI2, GNAI3, GNAQ, GNAS, GNB1, GNB2, GNB4, GNG12, GNG2, GNL1, GNL3, GNPDA1, GNPNAT1, GNS, GOLGA2, GOLGA3, GOLGB1, GOLPH3, GORASP2, GOT1, GOT2, GPD2, GPI, GPKOW, GPS1, GPT2, GPX1, GPX4, GPX8, GRB2, GRPEL1, GRSF1, GSK3A, GSK3B, GSN, GSPT1, GSR, GSS, GSTO1, GSTP1, GTF2E1, GTF2F2, GTF2I, GTF3C1, GTF3C2, GTF3C3, GTF3C4, GTF3C5, GTPBP1, GTPBP4, GULP1, GYG1, H1-10, H1-5, H2BC1, H4C1, HACD3, HACL1, HACL2, HADH, HADHA, HADHB, HARS1, HAT1, HBS1L, HCCS, HCFC1, HDAC2, HDGF, HDGFL2, HDGFL3, HDLBP, HEATR1, HEATR3, HEATR5B, HEBP1, HEBP2, HELLS, HEXB, HGH1, HIBADH, HIBCH, HINT1, HIP1, HIRA, HK1, HK2, HLA-A, HM13, HMBS, HMGA1, HMGB1, HMGB2, HMGB3, HMGCS1, HMGN5, HMOX2, HNRNPA0, HNRNPA1, HNRNPA2B1, HNRNPA3, HNRNPAB, HNRNPC, HNRNPD, HNRNPDL, HNRNPF, HNRNPH1, HNRNPH2, HNRNPH3, HNRNPK, HNRNPL, HNRNPLL, HNRNPM, HNRNPR, HNRNPU, HNRNPUL1, HNRNPUL2, HP1BP3, HPF1, HPRT1, HSD17B10, HSD17B12, HSD17B4, HSDL1, HSP90AA1, HSP90AB1, HSP90B1, HSPA13, HSPA14, HSPA1L, HSPA4, HSPA5, HSPA8, HSPA9, HSPB1, HSPBP1, HSPD1, HSPE1, HSPH1, HUWE1, HYOU1, IARS1, IARS2, IDE, IDH1, IDH2, IDI1, IFIT3, IFITM3, IFT25, IFT27, IGF2BP1, IGF2BP2, IGF2BP3, IGF2R, IK, ILF2, ILF3, ILK, ILKAP, IMMT, IMP3, IMPA1, IMPDH2, IPO11, IPO4, IPO5, IPO7, IPO8, IPO9, IQGAP1, IRAK2, IRGQ, ISOC1, IST1, ISYNA1, ITGAV, ITGB1, ITGB5, ITPA, IVD, IWS1, JAGN1, JPT1, JPT2, JUP, KARS1, KATNAL2, KDM1A, KDM3B, KHDRBS1, KHSRP, KIAA1217, KIF1A, KIF2A, KIF2C, KIF4A, KIF5B, KIFC1, KLC1, KPNA1, KPNA2, KPNA6, KPNB1, KRT1, KRT10, KRT14, KRT18, KRT19, KRT2, KRT6A, KRT77, KRT8, KRT9, KRTCAP2, KTN1, KYAT3, L1TD1, LAMB1, LAMC1, LAMP1, LAMP2, LAMTOR1, LAMTOR2, LAMTOR3, LAMTOR5, LAP3, LARP1, LARP4, LARS1, LAS1L, LASP1, LBR, LCMT1, LDAH, LDHA, LDHB, LEMD2, LETM1, LIG1, LIG3, LIMA1, LIN28A, LIN28B, LIN7C, LLGL1, LMAN1, LMAN2, LMAN2L, LMNA, LMNB1, LMNB2, LONP1, LPCAT1, LPP, LRP1, LRPPRC, LRRC40, LRRC47, LRRC59, LRRFIP1, LRWD1, LSM1, LSM12, LSM14A, LSM2, LSM3, LSM4, LSM6, LSM8, LSS, LTA4H, LUC7L, LUC7L2, LUC7L3, LUZP1, LYN, LYPLA1, LZIC, M6PR, MACF1, MACROH2A1, MACROH2A2, MAD1L1, MAD2L1, MAD2L1BP, MAGED2, MAK16, MAN2A1, MAN2B1, MANF, MAP1B, MAP1S, MAP2K1, MAP2K6, MAP3K7, MAP4, MAP4K4, MAP7D1, MAPK1, MAPK9, MAPRE1, MARCKS, MARCKSL1, MARS1, MAT2A, MAT2B, MATR3, MAVS, MBD3, MBOAT7, MCAM, MCCC2, MCFD2, MCM2, MCM3, MCM4, MCM5, MCM6, MCM7, MCMBP, MCTS1, MDH1, MDH2, MDN1, ME2, MED13L, MESD, METAP1, METAP2, METTL13, METTL14, MFAP1, MGST1, MIA3, MICAL1, MIF, MIX23, MKI67, MLEC, MLH1, MLLT11, MMS19, MMUT, MOB4, MOGS, MOV10, MPDU1, MPDZ, MPG, MPHOSPH10, MPRIP, MPST, MRE11, MRI1, MRPL12, MRPL15, MRPL17, MRPL20, MRPL22, MRPL23, MRPL37, MRPL39, MRPL4, MRPL43, MRPL44, MRPL45, MRPL46, MRPL47, MRPL9, MRPS10, MRPS11, MRPS18B, MRPS23, MRPS25, MRPS27, MRPS35, MRPS7, MRPS9, MRTO4, MSH2, MSH6, MSI1, MSI2, MSN, MT-ATP6, MT-CO2, MT-ND4, MT-ND5, MTA1, MTA2, MTA3, MTAP, MTCH1, MTCH2, MTDH, MTHFD1, MTHFD1L, MTHFD2, MTOR, MTPN, MTR, MTREX, MTX1, MVD, MYADM, MYBBP1A, MYDGF, MYEF2, MYG1, MYH10, MYH9, MYL6, MYL9, MYO1B, MYO1C, NAA10, NAA15, NAA25, NAA50, NACA, NACC1, NAE1, NAGA, NAGK, NAMPT, NANS, NAP1L1, NAP1L4, NAPA, NAPG, NARS1, NASP, NAT10, NAXE, NCAPD2, NCAPG, NCAPH, NCBP1, NCBP2, NCKAP1, NCLN, NCOA5, NDC1, NDRG3, NDUFA10, NDUFA11, NDUFA13, NDUFA2, NDUFA5, NDUFA7, NDUFA9, NDUFAB1, NDUFAF2, NDUFB10, NDUFB3, NDUFB4, NDUFB5, NDUFB8, NDUFB9, NDUFS1, NDUFS2, NDUFS3, NDUFS7, NDUFS8, NDUFV1, NDUFV2, NEDD1, NEDD8, NEK9, NELFA, NELFB, NELFE, NES, NFS1, NFU1, NFYC, NHERF1, NHP2, NIF3L1, NIFK, NIPSNAP1, NIT2, NLE1, NLN, NME1, NME2, NMRAL1, NMT1, NOC2L, NOC4L, NOL10, NOL11, NOL9, NOMO1, NONO, NOP2, NOP56, NOP58, NOP9, NOSIP, NPC2, NPEPPS, NPLOC4, NPM1, NPM3, NPTN, NRAS, NRDC, NSA2, NSDHL, NSF, NSFL1C, NSUN2, NSUN5, NT5C2, NT5DC1, NUCB1, NUCB2, NUCLEOLIN, NUDC, NUDCD1, NUDCD2, NUDT1, NUDT21, NUDT3, NUDT4, NUDT5, NUFIP2, NUMA1, NUP107, NUP133, NUP153, NUP155, NUP160, NUP188, NUP205, NUP214, NUP35, NUP37, NUP43, NUP50, NUP54, NUP58, NUP85, NUP88, NUP93, NUP98, NUTF2, NXF1, NXN, OAT, OCIAD1, OCIAD2, ODR4, OGA, OGDH, OGT, OLA1, OPA1, OSBP, OSBPL8, OSBPL9, OSGEP, OSTC, OTUB1, OXCT1, OXSR1, P3H1, P4HA1, P4HB, PA2G4, PABPC1, PABPC4, PABPN1, PACSIN2, PAF1, PAFAH1B1, PAICS, PAIP1, PAK1, PAK1IP1, PAK2, PAK4, PALS2, PAPOLA, PAPSS1, PAPSS2, PARK7, PARP1, PAWR, PBDC1, PBRM1, PC, PCBP1, PCBP2, PCID2, PCK2, PCMT1, PCNA, PCNP, PCYOX1, PDAP1, PDCD10, PDCD11, PDCD4, PDCD5, PDCD6IP, PDCL3, PDE6D, PDHA1, PDHB, PDHX, PDIA3, PDIA4, PDIA5, PDIA6, PDLIM1, PDLIM5, PDLIM7, PDPR, PDS5A, PDS5B, PDXDC1, PEBP1, PELP1, PEPD, PES1, PFAS, PFDN1, PFDN2, PFDN4, PFDN5, PFDN6, PFKL, PFKM, PFKP, PFN1, PFN2, PGAM1, PGAM5, PGD, PGK1, PGLS, PGM1, PGM2, PGM3, PGP, PGRMC1, PGRMC2, PHB1, PHB2, PHF6, PHGDH, PICALM, PIGS, PIH1D1, PIK3C3, PIN4, PITHD1, PITPNA, PITPNB, PKM, PKN2, PKP2, PLAA, PLCB3, PLCG1, PLD3, PLEC, PLEKHA5, PLIN3, PLK1, PLOD1, PLOD3, PLPBP, PLRG1, PLS3, PMM2, PMPCA, PMPCB, PMVK, PNKP, PNN, PNO1, PNP, PNPT1, PODXL, POFUT1, POGZ, POLA1, POLD1, POLDIP2, POLDIP3, POLR1A, POLR1B, POLR1C, POLR1D, POLR1G, POLR2A, POLR2B, POLR2C, POLR2E, POLR2G, POLR2H, POLR2L, POLR2M, POP1, POR, POTEF, POU2F1, PPA1, PPA2, PPAT, PPIA, PPIB, PPID, PPIG, PPIH, PPIL1, PPIL4, PPM1B, PPM1G, PPME1, PPP1CA, PPP1CB, PPP1CC, PPP1R10, PPP1R12A, PPP1R7, PPP1R8, PPP2CA, PPP2R1A, PPP2R2A, PPP2R5C, PPP2R5D, PPP2R5E, PPP3CA, PPP4C, PPP4R2, PPP5C, PPP6C, PPP6R3, PPT1, PPWD1, PRCP, PRDX1, PRDX2, PRDX3, PRDX4, PRDX5, PRDX6, PREB, PREP, PRIM1, PRKAB1, PRKAG1, PRKAR2A, PRKAR2B, PRKCI, PRKCSH, PRKDC, PRKRA, PRMT1, PRMT3, PRMT5, PRP4K, PRPF19, PRPF3, PRPF31, PRPF4, PRPF40A, PRPF6, PRPF8, PRPS1, PRPS2, PRPSAP1, PRPSAP2, PRRC1, PRRC2A, PRRC2C, PRXL2A, PSAP, PSAT1, PSIP1, PSMA1, PSMA2, PSMA3, PSMA4, PSMA5, PSMA6, PSMA7, PSMB1, PSMB2, PSMB3, PSMB4, PSMB5, PSMB6, PSMC1, PSMC2, PSMC3, PSMC4, PSMC5, PSMC6, PSMD1, PSMD11, PSMD12, PSMD13, PSMD14, PSMD2, PSMD3, PSMD4, PSMD5, PSMD6, PSMD7, PSMD8, PSMD9, PSME1, PSME2, PSME3, PSME4, PSMG1, PSPC1, PSPH, PSRC1, PTBP1, PTDSS1, PTGES2, PTGES3, PTGR1, PTK2, PTK7, PTMS, PTPA, PTPN1, PTPN11, PTPN2, PTPN23, PTRH2, PTRHD1, PUF60, PUM1, PUM3, PUS7, PWP1, PWP2, PYCARD, PYCR1, PYCR2, PYGB, PYM1, QARS1, QKI, QPRT, QRICH1, QTRT1, QTRT2, RAB10, RAB11B, RAB13, RAB14, RAB18, RAB1B, RAB21, RAB2A, RAB31, RAB35, RAB3B, RAB3GAP2, RAB5A, RAB5B, RAB5C, RAB6A, RAB7A, RAB8A, RABL6, RAC1, RACK1, RAD21, RAD23B, RAD50, RAE1, RALA, RALY, RAN, RANBP1, RANBP2, RANBP3, RANBP6, RANGAP1, RAP1B, RAP1GDS1, RARS1, RBBP4, RBBP6, RBBP7, RBFOX2, RBM10, RBM12, RBM12B, RBM14, RBM15, RBM17, RBM22, RBM25, RBM26, RBM27, RBM28, RBM34, RBM39, RBM4, RBM42, RBM8A, RBMX, RBP1, RBPJ, RBPMS, RBPMS2, RCC1, RCC1L, RCC2, RCL1, RCN1, RCN2, RCOR1, RCOR2, RDH11, RDX, RECQL, REEP5, REPS1, REXO2, RFC1, RFC2, RFC3, RFC4, RFC5, RHOA, RHOC, RHOT2, RIC8A, RIDA, RIF1, RMDN1, RNF114, RNF40, RNGTT, RNH1, RNMT, RNPEP, RNPS1, RO60, ROCK2, RPA1, RPA2, RPA3, RPAP3, RPE, RPF2, RPIA, RPL10, RPL10A, RPL11, RPL12, RPL13, RPL13A, RPL14, RPL15, RPL17, RPL18, RPL18A, RPL19, RPL21, RPL22, RPL23, RPL23A, RPL24, RPL26, RPL27, RPL27A, RPL28, RPL29, RPL3, RPL30, RPL31, RPL32, RPL35, RPL36, RPL37A, RPL38, RPL4, RPL5, RPL6, RPL7, RPL7A, RPL7L1, RPL8, RPL9, RPLP0, RPLP1, RPLP2, RPN1, RPN2, RPP30, RPRD1B, RPRD2, RPS10, RPS11, RPS12, RPS13, RPS14, RPS15, RPS15A, RPS16, RPS17, RPS18, RPS19, RPS19BP1, RPS2, RPS20, RPS21, RPS23, RPS24, RPS25, RPS26, RPS27, RPS28, RPS3, RPS3A, RPS4X, RPS5, RPS6, RPS7, RPS8, RPS9, RPSA, RRAS2, RRBP1, RRM1, RRM2, RRP12, RRP1B, RRP7A, RRP9, RRS1, RSF1, RSL1D1, RSRC2, RSU1, RTCB, RTF1, RTN4, RTRAF, RUFY1, RUVBL1, RUVBL2, S100A11, S100A13, SACM1L, SAE1, SAFB, SAFB2, SALL4, SAMM50, SAP18, SAP30BP, SAR1A, SARNP, SARS1, SART1, SART3, SCAF4, SCAMP1, SCAMP3, SCARB2, SCD, SCFD1, SCP2, SCPEP1, SCRIB, SCRN1, SCYL1, SDCBP, SDHA, SDHB, SEC11A, SEC13, SEC22B, SEC23A, SEC23B, SEC24A, SEC24C, SEC24D, SEC31A, SEC61A1, SEC61G, SEC63, SEH1L, SELENBP1, SEPHS1, SEPTIN10, SEPTIN11, SEPTIN2, SEPTIN7, SEPTIN9, SERBP1, SERPINB6, SERPINB9, SERPINE2, SERPINH1, SET, SETD3, SF1, SF3A1, SF3A2, SF3A3, SF3B1, SF3B2, SF3B3, SF3B4, SF3B6, SFPQ, SFXN1, SGPL1, SGTA, SH3BGRL, SH3GL1, SH3GLB1, SH3PXD2B, SHMT2, SIN3A, SKIC2, SKIC3, SKIC8, SKP1, SLC16A1, SLC1A5, SLC25A1, SLC25A11, SLC25A12, SLC25A13, SLC25A22, SLC25A24, SLC25A3, SLC25A5, SLC25A6, SLC26A6, SLC2A1, SLC2A3, SLC3A2, SLC7A1, SLC7A5, SLIRP, SLTM, SMARCA1, SMARCA4, SMARCA5, SMARCAD1, SMARCB1, SMARCC1, SMARCD1, SMARCD2, SMARCE1, SMC1A, SMC2, SMC3, SMC4, SMCHD1, SMN1, SMNDC1, SMS, SMU1, SNAP23, SND1, SNRNP200, SNRNP40, SNRNP70, SNRPA, SNRPA1, SNRPB, SNRPB2, SNRPC, SNRPD1, SNRPD2, SNRPD3, SNRPE, SNRPF, SNU13, SNW1, SNX1, SNX12, SNX2, SNX27, SNX5, SNX6, SNX9, SOCS2, SOD1, SOD2, SON, SORD, SORL1, SPAG7, SPCS1, SPCS2, SPCS3, SPIN1, SPTAN1, SPTBN1, SPTLC1, SPTLC2, SQLE, SRC, SRI, SRM, SRP14, SRP19, SRP54, SRP68, SRP72, SRP9, SRPK1, SRPRA, SRPRB, SRRM1, SRRM2, SRRT, SRSF1, SRSF10, SRSF11, SRSF3, SRSF4, SRSF5, SRSF7, SRSF9, SSB, SSBP1, SSR1, SSR3, SSR4, SSRP1, SSU72, ST13, STAG2, STAT1, STAT3, STAU1, STAU2, STIP1, STK39, STK4, STMN1, STOM, STOML2, STRAP, STRIP1, STRN, STRN3, STRN4, STT3A, STT3B, STX7, STXBP3, SUB1, SUGT1, SUMF2, SUMO2, SUN1, SUPT16H, SUPT5H, SUPT6H, SYMPK, SYNCRIP, SYNJ2BP, SYPL1, TAB1, TAF15, TAGLN, TAGLN2, TALDO1, TARDBP, TARS1, TAX1BP3, TBC1D15, TBC1D24, TBCA, TBCB, TBCD, TBCE, TBL1XR1, TBL2, TBL3, TBPL1, TCEA1, TCERG1, TCOF1, TCP1, TDP1, TECR, TEX10, TF, TFAM, TFCP2, TFG, TFRC, THOC1, THOC3, THOC6, THOC7, THOP1, THRAP3, THUMPD1, THY1, TIA1, TIAL1, TIGAR, TIMM13, TIMM23, TIMM44, TIMM50, TIPRL, TJP1, TJP2, TK1, TKFC, TKT, TLE3, TLN1, TLN2, TM9SF2, TM9SF3, TM9SF4, TMCO1, TMED10, TMED2, TMED3, TMED4, TMED7, TMED9, TMEM11, TMEM14C, TMEM205, TMEM214, TMEM33, TMEM43, TMEM9, TMOD3, TMPO, TMT1A, TMTC3, TMX1, TMX2, TNPO1, TNPO3, TOMM22, TOMM34, TOMM40, TOMM70, TOP1, TOP2A, TOP2B, TOR1A, TOR1AIP1, TOR1AIP2, TP53BP1, TP53I3, TPD52L2, TPI1, TPM1, TPM2, TPM3, TPM4, TPP2, TPR, TPT1, TPX2, TRA2A, TRA2B, TRAP1, TRAPPC3, TRAPPC8, TRIM2, TRIM24, TRIM28, TRIM71, TRIP10, TRIP12, TRIP13, TRMT10C, TRMT112, TRMT1L, TRMT61A, TRRAP, TSFM, TSG101, TSLIG3A, TSLIG3B, TSR1, TTC1, TTK, TTLL12, TUBA1C, TUBA4A, TUBA4B, TUBB, TUBB2A, TUBB2B, TUBB3, TUBB4B, TUBB6, TUBGCP2, TUFM, TWF1, TWF2, TXLNA, TXN, TXNDC12, TXNDC17, TXNDC5, TXNL1, TXNRD1, U2AF1, U2AF2, U2SURP, UAP1, UBA1, UBA2, UBA3, UBA5, UBA6, UBAP2, UBAP2L, UBE2I, UBE2K, UBE2L3, UBE2M, UBE2N, UBE2O, UBE2Z, UBFD1, UBL5, UBLCP1, UBQLN2, UBQLN4, UBR4, UBR5, UBTF, UBXN7, UCHL1, UCHL3, UCHL5, UCK2, UFD1, UFL1, UFM1, UGDH, UGGT1, UGP2, UHRF1, UMPS, UNC45A, UPF1, UPF3B, UQCC1, UQCC2, UQCRB, UQCRC1, UQCRC2, UQCRFS1, UROD, USO1, USP10, USP11, USP14, USP15, USP39, USP5, USP7, USP9X, UTP14A, UTP15, UTP18, UTP20, UTP3, UTP4, VAC14, VAPA, VAPB, VARS1, VASP, VAT1, VBP1, VCL, VCP, VDAC1, VDAC2, VDAC3, VIM, VIRMA, VKORC1L1, VMA21, VPS26A, VPS29, VPS33B, VPS35, VPS4A, VPS4B, VRK1, VRTN, VTA1, WARS1, WBP11, WDFY1, WDHD1, WDR1, WDR12, WDR18, WDR3, WDR36, WDR48, WDR5, WDR70, WDR75, WDR77, WDR82, WNK1, WTAP, WWC2, XAB2, XPNPEP1, XPO1, XPO4, XPO5, XPO7, XPOT, XRCC1, XRCC5, XRCC6, XRN2, YAP1, YARS1, YBX1, YIPF5, YKT6, YLPM1, YME1L1, YTHDC1, YTHDF2, YTHDF3, YWHAB, YWHAE, YWHAG, YWHAH, YWHAQ, YWHAZ, ZC3H11A, ZC3H15, ZC3H18, ZC3H4, ZC3HAV1, ZC3HC1, ZCCHC8, ZFR, ZMYM2, ZMYND8, ZNF207, ZNF326, ZNF532, ZNF638, ZRANB2, ZW10, ZYX
